Paper: PMC10318477
Source: Rummagene, which extracts columns of genes from supplementary tables. Genes are given as human symbols even where the study used another organism, and not in the table's order.

Column: jamanetwopen-e2321568-s002.xlsx-Supl_Table_4-Unnamed_7
Caption: eTable 2. Description of Characteristics of Patients and PrescriptionseTable 4. Characteristics of Patients With Solid Tumors, Brain Tumors, or Lymphomas With Objective Responses Reported  Click here for additional data file
Genes (7): PTCH1 ROS1 NF1 MET BRAF GEN1 ALK
